Source: Rummagene, which extracts columns of genes from supplementary tables. Genes are given as human symbols even where the study used another organism, and not in the table's order.

Genes (11): ICAM1, ID2, LDLR, CXCL8, CSF1, CCL2, VWF, MTHFR, IFNG, IL6, HMOX1
Column: 1471-2261-12-51-S2.doc-0-Gene_symbol
Caption: The multiplex primers were designed using Gexp express Profiler software (Beckman Coulter) (Additional file **2**)  Additional file 2Table 2. Genes and GeXP designed primers in the multiplex RT-PCR  Click here for file

Paper: PMC3445828
